Paper: PMC3224505
Gene lists read by software from the paper's tables and supplementary files (Rummagene). Names were converted to human gene symbols, whatever the organism studied; row order is not kept.

Column: 1752-0509-5-148-S5.XLS-C-NP_Hubs-Hubs
Caption: changes observed during carbon and nitrogen catabolite repression, NP analysis was conducted (Additional file **5**)  Additional file 5Negative-Positive network analysis. The file contains the reference protein-protein interaction network, the reduced networks for both the glucose and ammonium impulse cases, and the list of modules and hubs in the networks  Click here for file
Genes (8): ABCC8, PABPC1, TRIM21, PDCD11, SRF, TPK1, ULK1, FOXG1
